Paper: PMC6302097
Gene lists read by software from the paper's tables and supplementary files (Rummagene). Names were converted to human gene symbols, whatever the organism studied; row order is not kept.

Column: 41467_2018_7862_MOESM16_ESM.xlsx-Sheet1-GENE
Caption: gene function and expression, finding 850 autosomal genes that survived Bonferroni correction (Supplementary Data **13**)  Supplementary Data 13
Genes (818): RIIAD1, ZNF521, ECE1, XRN2, ATXN1, NCOA6, ATG5, SLC60A2, PIBF1, LIN28A, CTSW, PRR23B, AKTIP, CHD6, BCL2, PIAS4, FYN, DRC4, DUSP16, FOXL2NB, EHBP1, RHOU, PKMYT1, TARDBP, NPLOC4, MEIS1, MSI2, KATNAL1, SAP30L, PRDM4, SP9, TPPP3, LRRC72, YAP1, SLC22A4, DENND4B, SNTA1, SPIRE2, FBXO11, SLCO4C1, ERMP1, SP6, EIF3E, SOSTDC1, LEKR1, HRH1, PBX1, NDUFA11, GGT7, TRMO, EYA2, KREMEN1, SPATA33, UBN1, GSK3A, MVB12B, AUNIP, ESYT3, SNX24, ANGPT1, COL4A1, ASXL2, PPIC, XBP1, DENND5A, CMKLR1, KRT23, ZFAND3, DMAC2, SETBP1, SDC1, WDR3, MAPT, LAMC1, MYEOV, KDM4A, DENND2A, SLC39A1, KRT35, CIC, PKD2L2, SNX17, CEP131, RNASEH2C, SNX2, HEXIM2, CHEK2, TLE4, CDYL2, SLC11A2, GATAD2B, STH, ZNF618, IGFBP3, GALNT16, DPEP3, FAM117A, SULF2, CREB3L4, BABAM2, CBX5, HAS2, AP3D1, GLI2, PRMT5, JTB, DDB2, VAPA, ZNF341, FERMT1, SLC14A2, LRP1, SLFNL1, KIF18B, PRKD1, EPC1, SPPL2C, FMN1, SLC41A3, CLOCK, CTPS1, PRMT7, TPM3, CTDSP1, SNX27, HDLBP, RANBP3, THADA, CRTAM, WNT3, FGF11, GRK5, GRIK5, BMPR2, NT5E, SACK1E, NXPH4, NRN1L, LRRC46, CARMIL2, AADACL2, DIP2B, SOX10, ZNF462, TTC39A, MADD, CENPN, CNOT12, SMPD3, PTHLH, ANKRD52, XDH, SF3A3, KIAA2012, LORICRIN, POU2F2, RPTN, PWP1, PPM1H, RIPOR1, PPA2, TRADD, ACD, FANCA, SSNA1, APOC3, ZDHHC5, INPP5B, ZFAND6, MAP3K3, METTL18, KLF5, PRR19, EXT2, PPP2R3A, NDUFAF6, FGF5, FAM13B, SPAST, SMAD3, PTPRF, ZFP36L2, TMT1A, PHC2, C16orf86, TESK2, ITPR2, ZNF536, ARFGAP2, CLIC4, GLIS3, DPEP2, MRPS22, NTN1, ERF, VMAC, ANAPC4, SCAF4, LRP6, ITPR1, VPS9D1, ZBTB38, AUH, PUM2, EIF2B5, PTPRC, KCNMA1, FADS3, MYB, CRTC2, AUTS2, HEXIM1, BIRC6, CCDC97, KREMEN2, TMEM74, EEF1AKMT2, PDE10A, KANSL1, SGO1, RALY, UBLCP1, RAD51B, KAT5, PTPA, TBCK, GAS2L1, CHD7, SPNS2, PAX3, MANEAL, ZFHX4, TRAF3IP2, SLC38A10, ALX4, TCP11L2, ZNF408, HOXD4, SUCNR1, CERS5, PDE3A, SRR, BBX, SEPTIN2, GNAS, ABRAXAS2, SPG7, PIK3CB, LYPLAL1, ELMO3, PDE11A, SPAG17, SPATA21, SLC39A5, MAP3K12, RANBP10, PROCR, LHFPL2, SCYL3, KRT32, BMP4, MC1R, WNT10A, CCDC117, CEP112, DYNLRB1, RNF19A, MTX2, WSCD2, PLXNA1, KIF21B, CENPS-CORT, MRPL33, TIGIT, RSRP1, NOP58, LRP4, ZSWIM6, SECISBP2L, HOXA2, NR1H3, RGS22, IQGAP1, TP53INP2, DMRTB1, NOTCH2, TIE1, TSR1, GIN1, PI15, HMGB1, TSPAN8, EDEM2, HOXD12, LITAF, LRRC36, CRADD, TP53, STK25, TPRN, BRF2, MYCL, HSPA4, CNPY2, ISM1, P2RY12, KRT38, CRCT1, RIBC2, SSR1, PLA2G15, GSS, TCF4, SATB2, AXL, SLC12A4, ATF7IP, HDAC5, TNFAIP8, PLEKHH2, WNT6, NFATC3, ALDH1A1, COQ10A, TFAP2C, UPK3A, ALDH1L1, SCEL, PTPN14, KRTAP1-1, COL24A1, ANP32B, DEDD2, NCSTN, ZDHHC1, PHLDA3, JAG1, PAQR4, NMT1, KCTD1, HOXD3, COMT, PRRX1, FLYWCH1, SGMS2, YAF2, TMC1, SIRAL2, KIF17, CDKN2C, AJUBA, CFAP299, XKR9, ITCH, PITPNB, GPD1, PSKH1, FKBP5, ACCS, PAFAH1B2, NLRC4, AKAP12, ZNF460, TSNAXIP1, MAML2, NME9, FOXD2, KRT74, BCL2L14, LARGE2, CTNNB1, SP1, CRAT, KAT6B, RNLS, EFEMP1, LCAT, TBX21, APOH, FIP1L1, VGLL4, RSPO3, CSRNP2, MASP2, RBP7, HROB, ZNF76, EMID1, EMC2, CCND1, S100A10, MYRF, PSMG2, CMC2, CRPPA, SLAIN1, UBTF, RRAD, SLC22A5, FMNL1, PHAF1, NUP210L, MAF, DOCK8, ADAMTS18, SBF2, CSTPP1, FNDC4, FADS1, NCMAP, IL23A, TMEM258, SLX4IP, CNN2, KAT2B, AAGAB, INAVA, CIROZ, HOXD10, IQCH, PAFAH1B3, TFCP2, GTF3C2, HIGD1C, HSCB, KRT34, TTC28, BHLHE41, MBD2, MYH7B, RREB1, TMEM91, SPTBN1, PCGF3, ZCCHC10, ARHGEF19, FAR2, AGBL4, ZNF280D, KRT71, AQP1, KRT6B, NDUFAF8, EXOSC10, RUNX3, YIPF4, MEGF8, E2F3, AFF4, NSF, AKAP1, DKK2, CBFA2T2, TRIT1, SMARCD1, ZNF549, BICRA, FHOD1, RSPO2, CHMP1A, LRIG3, SLC39A8, FES, PLCD3, FRK, BCL11A, DPH1, OVOL1, PATZ1, HOXD9, NMNAT1, FAM53B, METTL9, ZMIZ1, HAND1, COL23A1, E2F4, PEX16, KRT6C, CEP120, EWSR1, NUDCD1, ESRP2, OSBPL7, CFL1, DUSP29, PXMP4, EXOSC5, ACSS2, SEMA4B, EXT1, MRAS, PDE4D, SZT2, PGAP3, HINT3, AIMP1, GRIN1, IVD, CASZ1, HOXD8, PAM, SCUBE3, WDPCP, LNX1, SLC7A6, PARVA, P2RY14, SIK3, FURIN, ZHX3, CENPT, CDK10, A3GALT2, RNF217, DBNDD1, PAX1, CELF3, CS, ACTL7B, TEAD1, ZNF572, BSN, STPG1, SLC30A6, FIRRM, TCF12, SLC30A10, SLC39A13, CDKAL1, GTF3C1, WNT9B, NRBP1, ASB16, DNMT3B, DEF6, PEPD, CENPW, KRT25, MTF1, ILRUN, B3GNT8, PLCG1, KCTD19, NFE2, HAPSTR1, LETMD1, ELAVL4, SUPT3H, TMEM165, NTMT2, SLC16A10, SLC7A6OS, MED12L, NUCLEOLIN, CKAP5, TPRG1, HERC4, CCDC34, RORB, UBAP2L, TCHH, MFAP3, SUMO1, CTCF, MBNL1, WARS2, SGSM2, PCBP2, SFRP1, SIM1, CAPS, SPI1, AMHR2, APOA1, HSD11B2, MRPS33, FAF1, CRHR1, PLEKHG4, RAP1GAP2, HNRNPUL1, FARP2, SMC1B, PODXL, PIF1, ZBTB26, TMPRSS12, HNRNPA1, CORT, FADS2, PPIF, GCKR, ARHGAP1, PRR9, KSR2, TTLL13, TWIST1, ASIC1, RUNX2, TGFB1, CDON, EBF1, NRP2, EIF2S2, SYF2, SP3, IGSF6, SHB, SYN3, P2RX3, GTF2A1, ANAPC2, SOCS2, OTOA, MEMO1, ARHGAP15, TRPS1, APCDD1, IRF4, HDAC4, SCMH1, ATF1, NAA30, EVX2, PEX14, FOXJ3, HTRA1, HOXD1, CENPS, ARL17B, KRT37, TBX15, PRR23A, ZNF774, ZNF276, SPATS2L, ACP2, KDM7A, RBM23, GLIS1, ATG7, DNTTIP2, CRTC3, TOP1, ESR1, FBXO43, ADAMTS2, LPIN3, PCTP, DPEP1, KLF15, CALCOCO1, PDGFA, RUNX1, COX14, FZD7, EPHA10, EMX2, BORCS5, SZRD1, DFFA, ZBTB20, PARD6A, MAST4, FOXE1, RORA, DEF8, FUT5, RBL2, ZNRF3, LCE5A, PLEKHD1, FOSL2, REV3L, LHPP, ANKRD11, B9D2, RNF145, FAM186A, DLG5, KRT36, SUSD6, RAB3IL1, SPATA32, CYRIB, STAT2, GFOD2, EMILIN3, SMLR1, EPB41L2, MND1, SCRN2, RBKS, RERE, BCKDHA, DCAKD, EXOC2, KATNIP, CTIF, LGR4, EIF4G3, PLEKHM1, MAPRE1, TGFBR3, HIC1, PDCL2, SCUBE2, TRPC4AP, FEN1, KRT73, ADGRA2, ASAP1, LCLAT1, COL4A2, KRT72, MROH9, LAMC3, CPNE7, SIDT2, CRYBG2, MLLT1, CCDC177, SLC9A5, ICE2, POLR2F, PRDM5, UBIAD1, SMG6, SH3PXD2B, MTHFD2L, PSMC3, SH3BP1, VIT, PRDM6, TTC27, PRDX1, L3MBTL3, NINJ2, SMOX, PRKAG3, DIS3, CRIM1, MTOR, MED19, ECHDC3, ATP6V0D1, AGRP, KRT27, ACBD4, HOXB13, LIMA1, NIN, POLI, MAP1LC3A, SNCAIP, SRM, RC3H2, LACTB2, CES4A, DBF4B, LRMDA, BCAR3, PLEKHA6, PPARD, SSPN, RIC1, ZC3H11A, ST3GAL4, TMEM145, GORAB, TP53INP1, PAN2, PPM1G, DYNLRB2, MKLN1, C1QL1, FAM13A, NUTF2, PRDM8, NCOR2, PIGU, SNRPC, MYBPC3, ARHGAP27, GRHL3, NECAB3, TRMT11, ROR2, ITIH1, TET2, NFKB1, SPAG1, STARD13, HDAC9, DPY30, CBFB, FOXL2, MRPL10, GCLM, EML6, SELENON, LRP5, RASA2, NIPAL3, EFCAB8, EDC4, KLHL29, PSMB10, PXDN, GDF6, ETAA1, MPL, NNT, SCARF2, IFT172, STAU2, COX10

Column: 41467_2018_7862_MOESM16_ESM.xlsx-Sheet1-SYMBOL
Caption: gene function and expression, finding 850 autosomal genes that survived Bonferroni correction (Supplementary Data **13**)  Supplementary Data 13
Genes (815): SYN3, EDC4, SLC9A5, MASP2, MAPT, CRTC3, SP3, MAST4, SMOX, CAPS, ATF1, ACCS, ITPR1, SLC16A10, FAM13A, PDE10A, NMT1, HNRNPA1, DIP2B, SLX4IP, GTF3C1, NAA30, EPHA10, SLC14A2, PPP2R3A, GTF3C2, STARD13, ZNF276, TFAP2C, SLC12A4, ARHGAP27, CCDC177, DYNLRB1, ADAMTS2, AGBL4, GGT7, RIC1, ZSWIM6, HINT3, KRT36, PEX16, SSNA1, CRADD, SPATA32, EXT2, KRT27, ZNF521, PHAF1, CBX5, RUNX2, CPNE7, SHB, KRT74, DBF4B, EDEM2, SACK1E, TBX15, PRDM8, HOXD8, PRKD1, FOXJ3, PAN2, LRRC46, ADAMTS18, SLC22A4, TBX21, FRK, EXT1, NFKB1, S100A10, MYBPC3, SPG7, PAFAH1B2, AJUBA, ACP2, SLC39A13, NLRC4, PLEKHG4, CNN2, RALY, CRCT1, TMPRSS12, FADS1, TWIST1, CTPS1, P2RX3, ALX4, MRPS22, SCRN2, PLA2G15, CKAP5, SNX17, CCND1, DEDD2, STAT2, CCDC97, RORA, RSPO3, KREMEN1, MYEOV, HEXIM2, PPM1H, P2RY12, ESYT3, CHN2, MTOR, TIGIT, ZBTB26, ZNF462, RUNX3, TMT1A, SGMS2, HSD11B2, PRR23B, GLIS1, TRPC4AP, PLEKHA6, NRP2, NMNAT1, AIMP1, NUP210L, UPK3A, DLG5, AGRP, SCUBE2, PSMC3, AUH, DNTTIP2, EIF4G3, EHBP1, ERMP1, HERC4, PRDM6, KLF15, ZNF536, CENPS-CORT, NUDCD1, ELAVL4, PAQR4, PSMB10, ZFP36L2, WSCD2, SH3BP1, UBAP2L, SMARCD1, C16orf86, APOC3, PUM2, ATP6V0D1, XRN2, FYN, MTHFD2L, YAF2, SZT2, KATNIP, IRF4, CRAT, NIN, ETAA1, EMX2, IFT172, SIM1, MEGF8, NCOR2, LRP1, GCKR, DPEP2, TARDBP, HDAC9, HSPA4, CALCOCO1, CENPW, ITIH1, SLC30A10, CBFB, COL23A1, LCAT, VPS9D1, PODXL, IL23A, KDM4A, APOA1, PRDM5, CS, DENND5A, KRT35, FADS3, SPAST, RBP7, PRMT5, KAT5, WDR3, SDC1, METTL18, CFL1, HOXD3, CRTAM, CNPY2, STPG1, RASA2, TGFB1, AUTS2, CDKN2C, SCAF4, PIBF1, HAND1, SECISBP2L, TGFBR3, DENND2A, KIF18B, PGAP3, RIPOR1, PIK3CB, ZFAND6, OTOA, EFEMP1, EPC1, PRDX1, ROR2, BRF2, BABAM2, GRHL3, MAP3K3, MAML2, PDE11A, MANEAL, E2F4, BMP4, NINJ2, HOXD9, NNT, VGLL4, KRTAP1-1, PLEKHD1, WNT3, CORT, THADA, ANP32B, WNT6, TMEM145, SMAD3, KSR2, FHOD1, ACBD4, UBN1, CFAP299, SLC38A10, HAPSTR1, FBXO43, NXPH4, FLYWCH1, SLC22A5, NSF, NDUFAF8, KIF17, SSPN, TP53INP1, AQP1, PIAS4, DFFA, JAG1, EIF2B5, SP1, FAM13B, BCL2L14, PSKH1, ZC3H11A, MADD, KAT6B, AUNIP, SCYL3, CTDSP1, OVOL1, KLF5, PATZ1, HDLBP, BBX, CIROZ, FOSL2, SYF2, PTPRC, UBIAD1, ZDHHC1, CCDC34, BCAR3, SGO1, NCMAP, SRR, CDKAL1, ACD, EBF1, TP53, CERS5, DYNLRB2, ACSS2, STAU2, SIK3, RAP1GAP2, ABRAXAS2, XBP1, TMEM258, SMC1B, PAX3, HMGB1, PDE3A, CTCF, TCF4, HTRA1, ZBTB20, RIIAD1, BMPR2, KAT2B, SP6, SPAG1, MLLT1, GDF6, EVX2, ZNF618, APOH, PRR23A, POLI, ZNRF3, MYCL, ERF, PKD2L2, ARHGAP15, SIDT2, SNCAIP, SOSTDC1, TPRN, ANAPC4, GALNT16, IQCH, KRT25, HROB, SNTA1, XKR9, RIBC2, BICRA, RUNX1, VAPA, KRT37, LNX1, KIF21B, NUTF2, IQGAP1, OSBPL7, KCTD1, YAP1, COX14, TMC1, LGR4, FUT5, PI15, KCTD19, TRPS1, RNF19A, LHPP, CRIM1, EMILIN3, HNRNPUL1, SMLR1, ZNF408, HIGD1C, SCARF2, SZRD1, KCNMA1, EYA2, RNF145, SETBP1, NT5E, KRT34, BCL11A, DCAKD, HOXA2, TFCP2, DDB2, FOXE1, FANCA, DPEP1, PXMP4, FAM186A, MRAS, CARMIL2, CTIF, MSI2, CIC, MAPRE1, TSR1, SPI1, PLEKHM1, ELMO3, NTN1, BORCS5, WARS2, DPH1, SSR1, SLC39A5, COMT, NOP58, LACTB2, TTC27, SLC7A6OS, TPM3, SLC41A3, AMHR2, ZNF460, TEAD1, PSMG2, ADGRA2, TCHH, ARFGAP2, CHD6, HOXD4, DIS3, MYRF, MYB, HSCB, MRPL10, MKLN1, ALDH1A1, PPA2, PPIF, UBLCP1, GORAB, FOXD2, PTHLH, RORB, RAB3IL1, DUSP16, WNT10A, LRRC36, SATB2, SLCO4C1, ITCH, HOXB13, RBL2, ANKRD11, PTPA, TRMO, TCP11L2, SUMO1, ZBTB38, LRP4, ZNF76, SLC39A1, ZNF774, PRKAG3, LHFPL2, SULF2, SRM, NIPAL3, MAP1LC3A, SLC7A6, GPD1, PDE4D, APCDD1, TPRG1, COL24A1, FAM117A, GNAS, GSK3A, NCSTN, LARGE2, SFRP1, TTC28, RERE, INAVA, NRN1L, MYH7B, P2RY14, PARVA, KRT6C, PCBP2, ATG5, LAMC1, BIRC6, PWP1, FIRRM, RANBP10, ECE1, NRBP1, PRR9, PDGFA, KRT32, LITAF, FNDC4, PRRX1, ICE2, PAFAH1B3, CREB3L4, CASZ1, FGF5, ATXN1, COL4A2, TSNAXIP1, GRIN1, PRMT7, PHLDA3, GLI2, PDCL2, RSRP1, ASXL2, KRT71, HDAC4, MAP3K12, POLR2F, ACTL7B, HRH1, SH3PXD2B, CELF3, KRT23, SCMH1, GFOD2, RGS22, B9D2, SPTBN1, PPIC, C1QL1, PAM, TRADD, SPATA21, PROCR, MPL, DMAC2, SLC30A6, CBFA2T2, ILRUN, HOXD10, L3MBTL3, ZNF549, GIN1, SGSM2, NECAB3, CEP120, CHMP1A, PLEKHH2, PEPD, BHLHE41, SNX2, RPTN, MED19, BCL2, KRT6B, PARD6A, ZNF572, TBCK, PEX14, CRHR1, EIF2S2, PRR19, PBX1, EWSR1, EXOSC10, FAR2, ZFHX4, LCE5A, ZFAND3, INPP5B, RNF217, KATNAL1, SUSD6, MFAP3, KRT72, SBF2, LRRC72, ISM1, POU2F2, FURIN, UBTF, CLOCK, NUCLEOLIN, DUSP29, FAM53B, MTX2, FARP2, DOCK8, PCGF3, LRMDA, SPATS2L, SUCNR1, CSTPP1, TTLL13, MAF, CSRNP2, RBM23, NR1H3, SMPD3, PPARD, MND1, NME9, SPPL2C, RANBP3, METTL9, MRPL33, RSPO2, KRT38, MTF1, SUPT3H, LETMD1, NPLOC4, ASB16, IGFBP3, CLIC4, IGSF6, SLFNL1, GSS, CTNNB1, ZHX3, YIPF4, SAP30L, HEXIM1, KDM7A, AADACL2, RREB1, LAMC3, HDAC5, VIT, SP9, TRAF3IP2, COL4A1, ZNF341, FBXO11, DENND4B, SNRPC, FKBP5, PIGU, PCTP, STH, TPPP3, FES, GRIK5, CDK10, CCDC117, HAS2, DEF8, CRPPA, KLHL29, PRDM4, LYPLAL1, SMG6, CES4A, TRIT1, RBKS, WDPCP, RHOU, FEN1, SLC11A2, CDYL2, ST3GAL4, DNMT3B, CHD7, DPEP3, FOXL2NB, EXOSC5, SPIRE2, BCKDHA, EFCAB8, AKAP12, LPIN3, CMC2, DMRTB1, VMAC, CHEK2, MEMO1, ESRP2, AFF4, TOP1, E2F3, LIMA1, SPATA33, ANKRD52, TLE4, DPY30, SLC60A2, NFATC3, KRT73, ACTL10, SNX27, ITPR2, COX10, HIC1, EMC2, DRC4, FAF1, CRYBG2, PLXNA1, CNOT12, CYRIB, MROH9, TNFAIP8, LRIG3, FERMT1, TP53INP2, NTMT2, AAGAB, DKK2, FMNL1, CDON, PTPRF, LEKR1, RC3H2, SF3A3, FGF11, GTF2A1, MVB12B, EEF1AKMT2, LCLAT1, MEIS1, NDUFA11, DEF6, SLC39A8, MBD2, ZDHHC5, PXDN, PTPN14, DBNDD1, ANGPT1, EML6, SOCS2, HOXD12, PKMYT1, RNLS, ARL17B, BSN, SPNS2, PHC2, STK25, TMEM165, SPAG17, ATG7, ALDH1L1, CRTC2, B3GNT8, SELENON, ATF7IP, EMID1, FMN1, EXOC2, REV3L, COQ10A, NFE2, ZCCHC10, ESR1, GAS2L1, AXL, HOXD1, AKAP1, GCLM, ANAPC2, GATAD2B, SEMA4B, JTB, LIN28A, AP3D1, TIE1, LRP6, FIP1L1, NOTCH2, A3GALT2, ARHGEF19, ZMIZ1, TMEM91, ECHDC3, ASAP1, MRPS33, LRP5, RRAD, SCUBE3, ASIC1, CMKLR1, AKTIP, RNASEH2C, FZD7, PPM1G, SNX24, GRK5, TSPAN8, GLIS3, CENPT, TESK2, PLCD3, TCF12, MC1R, RAD51B, ZNF280D, EPB41L2, PLCG1, SCEL, PIF1, CTSW, MED12L, ARHGAP1, KREMEN2, FOXL2, SOX10, XDH, PITPNB, NCOA6, CENPN, CEP112, TMEM74, NDUFAF6, SLAIN1, EIF3E, KANSL1, SIRAL2, TET2, MBNL1, TRMT11, WNT9B, IVD, FADS2, PAX1, TTC39A
